Paper: PMC8546101
Gene lists read by software from the paper's tables and supplementary files (Rummagene). Names were converted to human gene symbols, whatever the organism studied; row order is not kept.

Column: 42003_2021_2723_MOESM5_ESM.xlsx-Fig_4A-Unnamed_0; 42003_2021_2723_MOESM5_ESM.xlsx-Fig_4B-Unnamed_0; 42003_2021_2723_MOESM5_ESM.xlsx-Fig_4C-LAPC4; 42003_2021_2723_MOESM5_ESM.xlsx-Fig_5C-Unnamed_0; 42003_2021_2723_MOESM5_ESM.xlsx-Fig_5D-Unnamed_0; and 1 more
Caption: are included in this published article and its supplementary information files (see Supplementary data **2**)  Supplementary Data 2
Genes (5): MMP10 DYNC1I1 MMP7 TLL2 COL4A6

Column: 42003_2021_2723_MOESM5_ESM.xlsx-Fig_5A-Unnamed_0
Caption: are included in this published article and its supplementary information files (see Supplementary data **2**)  Supplementary Data 2
Genes (6): DYNC1I1 TLL2 MMP10 COL4A6 MMP7 YWHAZ

Column: 42003_2021_2723_MOESM5_ESM.xlsx-Fig_5B-Unnamed_0
Caption: are included in this published article and its supplementary information files (see Supplementary data **2**)  Supplementary Data 2
Genes (6): MMP7 AR COL4A6 DYNC1I1 TLL2 MMP10

Column: 42003_2021_2723_MOESM4_ESM.xlsx-Supp_Table_3_overlap-TKT
Caption: To further understand how **1**  Supplementary Data 1
Genes (35): PRKDC PTBP1 ILF2 ELAVL1 TUBB HNRNPA2B1 HNRNPH3 TRIM28 TUBB4A PCBP2 CKB HNRNPU HNRNPA0 HSPA6 EMC2 HNRNPC UBC DMD DHX15 HNRNPA3 CLTC HNRNPM UBQLN1 TUBB2B MATR3 HSPA8 HNRNPK HNRNPD XRCC6 HSPA1B ACTBL2 SORD BUB3 HNRNPA1 PPIA
